Paper: PMC5640240 (part 4 of 5)
Source: Rummagene, which extracts columns of genes from supplementary tables. Genes are given as human symbols even where the study used another organism, and not in the table's order.

Column: ppat.1006668.s013.xlsx-ST_ChIP_shEP400-1-GeneSymbol
Genes (1982): AADAT, AARS1, ABCA2, ABCD4, ABCE1, ABHD18, ABL2, ABRAXAS1, ACACA, ACAD9, ACADM, ACADVL, ACAT1, ACAT2, ACBD5, ACIN1, ACLY, ACSF2, ACSL1, ACTB, ACTL6A, ACTL6B, ACTL8, ACTR1A, ACTR2, ACTR3, ADAM11, ADAM15, ADAM17, ADAMTS8, ADAR, ADAT3, ADD2, ADGRA2, ADGRG5, ADH5, ADISSP, ADK, ADM2, ADNP, ADNP2, ADRA2B, ADRA2C, ADSL, AFF4, AFMID, AGFG2, AGPAT1, AHCYL1, AHSA1, AJUBA, AK2, AK4, AKAIN1, AKAP5, AKIP1, AKIRIN1, AKR1A1, ALDH1B1, ALDH2, ALDH3A2, ALDH5A1, ALG3, ALG8, ALG9, ALKBH2, ALYREF, AMMECR1L, AMOTL1, ANKLE2, ANKRD17, ANKRD39, ANKS6, ANO8, ANO9, ANP32A, ANP32B, ANP32E, ANXA7, AP1M2, AP1S1, AP1S3, AP3B1, AP3M1, APEH, APEX1, APOL2, APP, ARCN1, AREL1, ARG2, ARHGAP19, ARHGAP33, ARHGAP4, ARHGAP9, ARHGDIA, ARHGEF19, ARHGEF25, ARID1A, ARID1B, ARID5B, ARK2C, ARL5B, ARMC1, ARNT, ARPC1A, ARPC4, ARRB2, ARV1, ASAP1, ASAP2, ASB1, ASNS, ASPM, ATAD2, ATAT1, ATF5, ATF6B, ATF7, ATL3, ATOH1, ATP11A, ATP1A3, ATP1B1, ATP23, ATP2A2, ATP2B4, ATP2C1, ATP5F1B, ATP5IF1, ATP5MC1, ATP5MC2, ATP5ME, ATP5MF, ATP5MK, ATP5PF, ATP6AP1, ATP6V0A2, ATP7A, ATP8B2, ATP9A, ATPAF2, ATXN2L, ATXN7L3, ATXN7L3B, AUP1, AURKA, AURKB, B3GALT5, B3GNT4, B4GALNT1, B4GALNT3, B4GALNT4, B4GALT2, B4GALT5, BACH1, BAG1, BAG2, BAZ1A, BAZ1B, BAZ2B, BCAP31, BCKDHA, BCKDHB, BCL11A, BCL2, BCL2L2, BCL7C, BCL9, BCS1L, BDH1, BEX2, BEX3, BKGD, BLTP2, BMP7, BMPR2, BOD1, BPNT1, BRD8, BRF2, BRIP1, BRIX1, BRSK1, BSPRY, BTBD3, BTBD7, BTD, BTG2, BTN3A2, BUB1B, BZW1, C12orf43, C12orf56, C12orf57, C17orf58, C19orf12, C1QBP, C1orf52, C3orf18, C4orf46, C5orf24, C6orf120, C6orf141, C6orf62, C8orf82, CA9, CACNA2D1, CACNG4, CACYBP, CAD, CADM2, CADM4, CALM1, CALM3, CALR, CALU, CAMK2N2, CANX, CAPN1, CAPN15, CAPRIN1, CAPZA1, CARD10, CARD8, CARM1, CARMIL1, CARMIL2, CARS2, CASP2, CAVIN4, CBFA2T2, CBFA2T3, CBS, CBX5, CBX6, CC2D1A, CCDC112, CCDC28B, CCDC47, CCDC71L, CCDC77, CCDC85B, CCDC88C, CCL19, CCNA2, CCNB1, CCNB2, CCNE1, CCNF, CCNJ, CCNL2, CCNT1, CCT2, CCT3, CCT5, CCT6A, CD151, CD200, CD63, CDC123, CDC20, CDC25C, CDC42, CDC42BPG, CDC42SE1, CDC50A, CDC6, CDCA3, CDCA4, CDCA7, CDCA8, CDCP1, CDH24, CDK12, CDK16, CDK2, CDK2AP1, CDK4, CDK5RAP2, CDK5RAP3, CDK8, CELF4, CENPB, CENPF, CENPI, CENPK, CENPO, CENPV, CEP104, CEP170, CEP57, CEP78, CEP95, CERS6, CFAP298, CFLAR, CHAC2, CHAF1B, CHCHD2, CHD1L, CHD7, CHD9, CHEK1, CHLSN, CHMP1B, CHMP5, CHRNA3, CHRNA5, CHRNB4, CHTF18, CHTOP, CILK1, CIMIP2C, CIP2A, CKAP5, CKB, CKMT1A, CKS1B, CLASRP, CLDN5, CLDN7, CLEC18C, CLIC1, CLNS1A, CNBP, CNNM1, CNOT2, CNOT9, CNPPD1, CNPY1, CNPY2, CNPY3, CNTRL, CNTROB, COCH, COL9A2, COLGALT1, COMMD9, COMT, COQ9, CORO1C, CORO7, COX10, COX15, COX5A, COX5B, COX6A1, COX7A2, COX7B, COX7C, COX8A, COXFA4, CPAP, CPD, CPLX1, CPNE1, CPSF1, CPSF3, CPSF6, CRAMP1, CRCP, CREBL2, CRELD2, CRHR1, CRTAC1, CRYZ, CSDE1, CSNK1G2, CSNK2B, CSRP1, CSTF1, CSTF3, CTC1, CTDP1, CTDSP1, CTNNA1, CTPS2, CTR9, CTSH, CTXN1, CUEDC2, CUL3, CUTA, CUX1, CUX2, CWF19L1, CYB5D1, CYB5R2, CYBA, CYBC1, CYC1, CYP51A1, CYTH1, DAGLB, DAND5, DAXX, DAZAP1, DBF4B, DBN1, DBNDD1, DCAF11, DCAF13, DCAF16, DCAF5, DCAF7, DCHS1, DCLRE1C, DCPH1, DCTN2, DCTPP1, DCXR, DDA1, DDHD1, DDHD2, DDI2, DDR1, DDX19A, DDX39A, DDX3X, DDX3Y, DDX5, DDX51, DDX55, DDX6, DEDD, DENND1B, DENND4B, DENND5A, DENR, DERA, DERL2, DESI1, DFFA, DGKE, DHFR2, DHPS, DHRS13, DHRS7, DHTKD1, DHX15, DHX33, DHX9, DIAPH3, DICER1, DIP2A, DIPK1B, DKC1, DLAT, DLG1, DLG5, DLL4, DMC1, DNA2, DNAAF5, DNAJB6, DNAJB9, DNAJC9, DNM1, DNMT3A, DOCK10, DOCK7, DONSON, DPF2, DPM3, DPP3, DPP7, DPP9, DPY19L2, DPY19L3, DRC3, DRP2, DSCAM, DSTN, DTD1, DTYMK, DUSP1, DUSP2, DUSP7, DUT, DVL2, DVL3, DYNC1H1, E2F2, E2F3, E2F4, E2F6, EBP, ECD, ECE2, ECI1, EDRF1, EFNA2, EFS, EHMT1, EHMT2, EI24, EID2, EIF1AD, EIF2B3, EIF2B4, EIF2S3, EIF4E, EIF4EBP1, EIF5, EIF5A, ELAC2, ELAPOR2, ELAVL3, ELK1, ELK4, ELOVL1, EMC10, EMC2, EMD, EML3, EMP2, EMSY, ENDOG, ENO1, ENO2, ENO3, ENOPH1, ENOSF1, ENTR1, ENTREP3, EP400, EPCAM, EPS8L1, ERC2, ERCC6L, ERGIC2, ERH, ERLIN1, ERO1A, ESD, ESPL1, ESRP1, ESRP2, ESYT1, ETF1, ETS2, ETV1, ETV6, EXO1, EXOC2, EXOC3L1, EXOC7, EXOSC2, EXOSC8, EXTL2, EXTL3, EYA4, EYS, EZH1, EZH2, F12, FA2H, FABP5, FADS1, FADS2, FAF2, FAM162A, FAM217B, FAM219B, FAM220A, FAM221A, FAM222B, FAM32A, FAM3A, FAM89B, FANCA, FANCD2, FANCE, FANCG, FAR1, FAR2, FASN, FBL, FBLN7, FBN3, FBXL19, FBXL20, FBXO30, FBXO46, FBXO9, FCGRT, FDPS, FGF7, FGGY, FHDC1, FHIP1A, FHL2, FHOD1, FIRRM, FITM1, FKBP1A, FKBP4, FKBP7, FLAD1, FLNA, FLOT1, FLOT2, FLRT1, FN3K, FNBP4, FNDC10, FNDC3A, FNIP2, FOXE1, FOXM1, FOXN2, FOXRED2, FRAS1, FRAT2, FSCN1, FUBP1, FUCA2, FUS, FUT4, FUT9, FXN, FYTTD1, FZD9, G2E3, GABARAP, GABRB3, GADD45G, GAL3ST1, GALK2, GALNT13, GALNT3, GALNT7, GANAB, GAPDH, GART, GAS2L1, GATD3, GCAT, GDI1, GDI2, GEMIN8, GET3, GFM2, GID4, GIGYF1, GINS1, GINS2, GJC1, GLA, GLCE, GLOD4, GMEB1, GMPR2, GMPS, GNB1L, GNG4, GNG8, GNL3, GNL3L, GNPDA1, GNPNAT1, GOSR1, GOT2, GPANK1, GPBP1L1, GPC6, GPCPD1, GPHN, GPI, GPLD1, GPM6B, GPR137, GPR143, GPR3, GPRASP1, GPT2, GPX1, GREB1, GRIN2D, GRK2, GRK5, GRK6, GRM2, GRPEL2, GSK3A, GSPT1, GSR, GSTA4, GSTO1, GSTP1, GTF2A1, GTF2H3, GTF2I, GTF3C2, GTF3C6, GTPBP2, H1-10, H2AX, H2AZ2, HARS1, HARS2, HAS3, HASPIN, HAUS6, HAX1, HCFC1, HCN3, HDAC1, HDAC2, HDAC4, HDAC9, HDGF, HDHD5, HEBP2, HECTD2, HEPACAM2, HERPUD2, HIGD1A, HIGD2A, HINT1, HMG20A, HMGA1, HMGN1, HMGXB4, HMOX2, HNRNPA0, HNRNPA1, HNRNPC, HNRNPDL, HNRNPH1, HNRNPK, HNRNPL, HNRNPR, HNRNPU, HNRNPUL1, HNRNPUL2, HOOK1, HOOK2, HOXA4, HOXD3, HOXD4, HOXD8, HPDL, HRAS, HSBP1, HSD11B2, HSD17B1, HSD17B10, HSD3B7, HSF4, HSP90B1, HSPA5, HSPA8, HSPA9, HSPB1, HSPD1, HSPE1, HYAL2, HYOU1, IAH1, IARS1, ICMT, IDH1, IDH3G, IFIT5, IFRD2, IFT80, IGF1R, IGF2BP3, IGSF9B, IKZF4, ILF2, ILF3, IMPDH1, INCENP, ING4, INHBE, INO80E, INPP5K, INPPL1, INSM1, INTS10, INTS2, INTS3, INTS4, IP6K2, IPO9, IPPK, IQCB1, IQGAP3, IREB2, IRF2BP1, IRGQ, IRS1, ISL1, ISLR2, ISOC2, ISY1, ITGB1, ITGB3BP, ITPRIPL1, IVNS1ABP, JAM3, JMJD6, JPT1, JUN, JUND, KALRN, KANSL1L, KARS1, KCMF1, KCNA3, KCNG2, KCNH5, KCNH7, KCNH8, KCNMB2, KCNQ1, KCTD20, KCTD3, KDELR1, KDELR2, KDM1A, KDM2B, KIAA0232, KIAA0586, KIAA1191, KIF15, KIF18A, KIF18B, KIF1C, KIF20A, KIF22, KIF26A, KIF2A, KIF2C, KIF5C, KIFC1, KISS1R, KLC1, KLC2, KLF15, KLHDC3, KLHL15, KLHL24, KMT2E, KNTC1, KPNA1, KPNA3, KPNA5, KPNA6, KPNB1, KRABD2, KRI1, KRIT1, KRTCAP2, L2HGDH, L3MBTL4, LAMTOR3, LAPTM4A, LAPTM4B, LARGE2, LARP1, LARP1B, LARS1, LBR, LDB1, LDHA, LDHB, LDLR, LENG8, LEPROT, LGALS3BP, LHX2, LIG3, LIMD2, LIMK1, LIMS1, LIN28B, LINGO3, LITAF, LIX1L, LLGL2, LMBR1L, LMNB1, LMNB2, LONP1, LOXL1, LOXL3, LPGAT1, LRP10, LRP5, LRP6, LRRC3, LRRC40, LRRC41, LRRC45, LRRC47, LRRC59, LRRC8B, LRRC8D, LRRCC1, LSM2, LSM7, LSS, LTAP1, LTN1, LUZP1, LY6G5B, LYPD6, LYPLA2, LYRM7, LYSMD1, LZTR1, LZTS1, LZTS2, LZTS3, MACO1, MACROH2A1, MACROH2A2, MAGOHB, MAGT1, MAML1, MAML3, MAN2A2, MANEAL, MANF, MANSC1, MAP1LC3A, MAP3K11, MAP3K5, MAP4K2, MAP4K4, MAP7D1, MAP7D2, MAPK13, MAPK3, MAPK6, MAPKAPK5, MAPT, MARCHF1, MARCHF3, MARCKSL1, MARVELD2, MARVELD3, MAST1, MAT2A, MATR3, MAVS, MAZ, MB21D2, MBD6, MBLAC2, MBNL1, MBNL2, MBTD1, MCM2, MCM4, MCM7, MCMBP, MCRIP2, MDC1, MDM2, MED16, MED21, MED22, MED24, MEF2D, MELTF, MEMO1, MEN1, MEST, METAP2, METTL16, METTL26, METTL3, METTL4, METTL5, MEX3A, MEX3B, MEX3C, MEX3D, MFNG, MFSD2A, MGAT1, MGAT4B, MGST3, MIB1, MICAL1, MICAL3, MIEF1, MIGA1, MIMS1, MINDY1, MIS18A, MIS18BP1, MLF2, MLLT10, MLLT11, MLLT3, MLST8, MMGT1, MMP15, MMS22L, MOB3A, MOGS, MORF4L2, MOV10, MPV17, MPZL1, MRAP2, MRE11, MRI1, MRPL11, MRPL12, MRPL17, MRPL19, MRPL20, MRPL3, MRPL30, MRPL34, MRPL35, MRPL37, MRPL42, MRPL47, MRPL51, MRPS16, MRPS33, MRPS34, MRTFA, MSH6, MSL2, MT1F, MT1X, MT2A, MTA1, MTA2, MTCH1, MTCH2, MTCL2, MTCL3, MTERF4, MTHFD1, MTMR4, MTNAP1, MTPAP, MTR, MTREX, MTRF1L, MVK, MXD1, MXD3, MXRA8, MYCL, MYD88, MYH10, MYL12A, MYL6, MYL6B, MYO15A, MYO19, MYO7A, MZT2B, NAA25, NAA38, NAA40, NAA60, NABP2, NACC1, NADK2, NAE1, NAIF1, NAPA, NARF, NAT10, NAT9, NAV1, NBEAL2, NBPF1, NCAPD2, NCAPD3, NCAPG, NCAPG2, NCAPH, NCBP1, NCS1, NDC1, NDC80, NDFIP2, NDRG3, NDUFA2, NDUFA6, NDUFAB1, NDUFAF6, NDUFAF8, NDUFB10, NDUFB4, NDUFB8, NDUFS1, NDUFS2, NDUFS5, NDUFV2, NECTIN1, NEK4, NEMP1, NET1, NETO2, NEURL1, NFASC, NFIA, NFIB, NFIC, NHP2, NIBAN2, NINL, NIPSNAP1, NIPSNAP2, NIT2, NKAIN2, NKAPD1, NLGN2, NLN, NMD3, NME1, NME2, NME3, NME4, NMNAT2, NMRAL1, NNT, NOL4L, NOLC1, NONO, NOTUM, NPAT, NPEPPS, NR2F6, NR4A1, NRBP2, NREP, NRM, NRP1, NSD1, NSD2, NSUN4, NSUN5, NT5C, NTAN1, NTRK1, NUDT3, NUDT5, NUF2, NUMA1, NUP205, NUP210, NUP88, NUS1, OAS3, OCIAD2, ODC1, OGFOD1, OGT, ORC1, ORC2, ORC6, OS9, OSBP, OSBP2, OSBPL9, OSGEP, OTUB1, OTULINL, OXCT1, OXCT2, OXSR1, P3H4, P4HB, PA2G4, PACSIN2, PAFAH1B2, PAFAH1B3, PAICS, PAQR4, PAQR8, PARM1, PARP4, PATJ, PATL1, PATZ1, PAX5, PBK, PBX2, PC, PCBD2, PCBP1, PCDHGC3, PCLAF, PCNP, PCNX4, PCSK1, PCSK6, PCSK7, PCYT2, PDAP1, PDCD11, PDE9A, PDIA3, PDIA4, PDIA5, PDK1, PDXDC1, PEG3, PET100, PEX5L, PFAS, PFKP, PFN1, PGAM1, PGAM5, PGAP6, PGD, PGM1, PGP, PGPEP1, PHACTR4, PHB2, PHC2, PHETA2, PHF10, PHF12, PHF19, PHF20, PHF23, PHF6, PHGDH, PHLDB1, PHLPP2, PIAS3, PIGB, PIGM, PIGN, PIGW, PIK3C2A, PILRB, PIMREG, PISD, PITPNA, PITPNM2, PKN1, PLAUR, PLCB3, PLCL2, PLD2, PLD5, PLEKHA3, PLEKHA7, PLEKHG2, PLEKHG4B, PLEKHO1, PLIN2, PLK1, PLK4, PLP2, PLPP5, PLS1, PLXNB1, PMAIP1, PMF1, PNPT1, PODXL2, POFUT4, POGLUT1, POLA2, POLD3, POLE, POLE2, POLH, POLR2D, POLR2E, POM121, POP1, POU3F2, POU4F1, POU4F3, PPA1, PPA2, PPARD, PPAT, PPFIA3, PPHLN1, PPIA, PPIB, PPIL1, PPIP5K2, PPM1B, PPM1L, PPP1R14B, PPP2R1B, PPP2R5D, PPP2R5E, PPP3R1, PPP6R1, PPRC1, PRC1, PRCC, PRDM13, PRDX1, PRDX2, PRDX4, PRDX5, PRICKLE3, PRKAG2, PRKAR2A, PRKCSH, PRKD3, PRLR, PRMT1, PRMT2, PRMT3, PROSER1, PRP4K, PRPF19, PRPF4, PRPSAP1, PRR11, PRR12, PRR14, PRR15L, PRRC2A, PRSS8, PSAT1, PSMA1, PSMA3, PSMA4, PSMA5, PSMA6, PSMA7, PSMB2, PSMB3, PSMB6, PSMC3, PSMD11, PSMD2, PSMD5, PSME1, PSME2, PSME3, PSRC1, PTBP1, PTCD3, PTGES2, PTPN9, PTPRF, PTPRS, PTTG1, PUS3, PVR, PWWP2A, PXMP4, PYCR1, QSOX1, QSOX2, R3HDM1, R3HDM4, RAB13, RAB1B, RAB25, RAB34, RAB39A, RAB3D, RAB3IP, RAB5A, RAB5B, RAB6A, RAB8A, RAB9A, RAC3, RACGAP1, RAD18, RAD51AP1, RAD51D, RAD54L, RAN, RASA1, RASA2, RASD2, RASGRP1, RAVER1, RBBP4, RBBP5, RBBP9, RBFA, RBL1, RBM10, RBM12, RBM14, RBM15B, RBM3, RBM39, RBM4, RBM6, RBMS2, RBMX, RBX1, RCC1, RCC2, RCOR2, RDH11, RDH13, REC8, RECQL4, REPIN1, RFC1, RFC2, RFX5, RFX7, RGS3, RHBDD1, RHBDD3, RHOA, RHOT2, RIC8A, RIMOC1, RIMS1, RIMS2, RIOX1, RNASEH1, RNASEH2A, RNF130, RNF145, RNF146, RNF20, RNF34, RNF44, RO60, RP2, RPF2, RPL22L1, RPP25, RPRD1A, RPS6KA4, RPS6KB2, RREB1, RRM1, RRM2, RRN3, RRP36, RSAD1, RTL8A, RTL8B, RUSC1, RUSC2, RXFP3, S1PR2, SACK1D, SAE1, SALL2, SAMD1, SAMD10, SANBR, SAPCD2, SARNP, SAXO5, SBK1, SCAI, SCAMP5, SCD, SCG3, SCNN1A, SCP2, SCPEP1, SCRIB, SDC1, SDF2L1, SEC23IP, SEC24A, SEC24C, SEC31A, SEC61A1, SEC63, SECTM1, SEH1L, SELENOF, SELENOI, SELENOM, SEMA3A, SEMA4C, SEMA6A, SEMA6D, SENP7, SEPHS2, SEPSECS, SEPTIN11, SEPTIN3, SERF2, SERINC2, SET, SETD1A, SETD6, SF1, SF3A3, SF3B1, SF3B4, SFPQ, SFXN2, SFXN4, SH2D2A, SH3BGRL2, SHD, SHPK, SIAH2, SIGIRR, SIGMAR1, SIK2, SINHCAF, SIRPA, SIX5, SKA3, SKP2, SLC16A14, SLC16A7, SLC18B1, SLC24A2, SLC25A11, SLC25A19, SLC25A24, SLC25A36, SLC25A40, SLC26A6, SLC27A4, SLC2A1, SLC2A4RG, SLC35A4, SLC35B1, SLC35H1, SLC36A4, SLC37A4, SLC38A5, SLC39A1, SLC39A10, SLC39A6, SLC43A2, SLC43A3, SLC46A3, SLC49A4, SLC4A2, SLC4A7, SLC5A6, SLC68A1, SLC6A6, SLC75A1, SLC7A6, SLC8A2, SLC9B2, SLCO4A1, SLIRP, SLITRK5, SMAD5, SMARCA4, SMARCAD1, SMARCC1, SMARCC2, SMARCD1, SMARCE1, SMPD2, SMPDL3B, SMTN, SNAP23, SNN, SNRNP200, SNRNP40, SNRPA, SNRPA1, SNRPB, SNRPD1, SNRPD2, SNRPD3, SNRPF, SNRPG, SNTB2, SNW1, SNX1, SNX10, SNX22, SOX4, SP4, SPAG5, SPART, SPC24, SPC25, SPCS1, SPHK1, SPINT1, SPOCK1, SPOPL, SPPL2B, SPPL3, SPRYD4, SRC, SRCAP, SREBF1, SREBF2, SREK1IP1, SRF, SRI, SRP9, SRPRA, SRRT, SRSF1, SRSF10, SRSF2, SRSF3, SRSF4, SRSF7, SRSF8, SSBP1, SSR2, SSR4, SSRP1, SSU72, ST3GAL1, ST6GALNAC4, ST8SIA3, STAG2, STARD4, STEAP3, STIM2, STIP1, STMN2, STS, STT3A, STT3B, STX10, STX2, STXBP3, STXBP4, STYXL1, SULT1A1, SUMF2, SUMO2, SUMO3, SUN2, SUOX, SUSD1, SUV39H2, SVIL, SYAP1, SYCP2L, SYDE2, SYN2, SYNCRIP, SYNGR1, SYP, SYPL1, SYT7, TAF5, TAGLN2, TAOK2, TAPBP, TARBP1, TARDBP, TBC1D1, TBC1D16, TBC1D22A, TBC1D24, TBC1D25, TBC1D30, TBC1D9B, TBCC, TBCK, TC2N, TCEANC2, TCERG1, TCF3, TCF4, TCIRG1, TCOF1, TCP1, TDRKH, TELO2, TERF1, TET1, TEX261, TFAP4, TFDP2, TFE3, TFRC, TGFBR3, TGIF2, THAP12, THAP7, THBS3, THOC5, THYN1, TIA1, TIGD3, TIGD5, TIMCC, TIMM50, TIMM8B, TIPRL, TK1, TLCD1, TLCD3B, TM7SF3, TMED2, TMED8, TMEM120B, TMEM123, TMEM138, TMEM145, TMEM178B, TMEM205, TMEM216, TMEM219, TMEM237, TMEM238, TMEM267, TMEM62, TMEM63C, TMEM94, TMEM97, TMOD2, TMPO, TMSB10, TMSB15A, TMSB15B, TMUB1, TNFAIP1, TNFAIP2, TNPO3, TNRC6B, TNS3, TOM1L1, TOMM20, TOMM40, TOP6BL, TOPBP1, TOR1A, TOR4A, TP53, TP53INP1, TP53RK, TPI1, TPM1, TPM3, TPM4, TPMT, TPP2, TPR, TPX2, TRA2A, TRA2B, TRABD, TRAF2, TRAF4, TRAF7, TRIM13, TRIM25, TRIM27, TRIM33, TRIM59, TRIM65, TRIM8, TRIP11, TRIP13, TRIQK, TRIT1, TRMT11, TROAP, TSPAN12, TSR3, TTC13, TTC17, TTC19, TTC39C, TTC5, TTLL7, TTYH3, TUBA1A, TUBA1B, TUBA1C, TUBB, TUBB3, TUBB4B, TUBE1, TUBGCP3, TUBGCP4, TULP3, TXLNA, TXNDC16, TXNL4A, TYRO3, TYSND1, U2AF2, UBA1, UBA6, UBAP2L, UBE2C, UBE2D4, UBE2G2, UBE2I, UBE2M, UBE2Q2, UBE2S, UBE2T, UBE4A, UBFD1, UBL4A, UBP1, UBTD2, UBTF, UCK2, UCKL1, UCP2, UFC1, UFD1, UFSP2, UGDH, UGGT1, UHRF1, ULK1, ULK3, UNC119B, UNC13B, UNC79, UQCC6, UQCRH, UQCRQ, USP3, USP4, USP45, UTP14A, UTP18, VANGL1, VASP, VAT1, VEGFB, VGF, VIPAS39, VKORC1, VPS13A, VPS13B, VPS26B, VPS35, VPS45, VPS51, VPS52, VPS53, VPS72, VSTM2B, VWA1, WASF2, WDFY1, WDFY2, WDHD1, WDR12, WDR33, WDR6, WDR75, WDR76, WDR82, WDTC1, WEE1, WIZ, WSB1, WSB2, WTAP, XBP1, XPO1, XPO5, XPO6, XPOT, XPR1, XRCC3, XRCC5, XRCC6, XYLB, XYLT2, YAE1, YIPF3, YIPF6, YOD1, YWHAQ, YWHAZ, ZBED3, ZBED4, ZBTB1, ZBTB12, ZBTB22, ZBTB45, ZBTB46, ZBTB7A, ZBTB7B, ZBTB8B, ZBTB9, ZC3H12C, ZDHHC15, ZDHHC18, ZDHHC6, ZDHHC9, ZFAND4, ZFP14, ZFP62, ZFP91, ZFTA, ZGRF1, ZMYM3, ZMYM4, ZMYND8, ZNF106, ZNF107, ZNF114, ZNF121, ZNF142, ZNF146, ZNF154, ZNF165, ZNF197, ZNF207, ZNF215, ZNF219, ZNF250, ZNF253, ZNF254, ZNF260, ZNF3, ZNF300, ZNF318, ZNF320, ZNF326, ZNF35, ZNF362, ZNF394, ZNF398, ZNF43, ZNF431, ZNF444, ZNF469, ZNF473, ZNF511, ZNF512, ZNF512B, ZNF532, ZNF544, ZNF548, ZNF551, ZNF561, ZNF562, ZNF579, ZNF587, ZNF589, ZNF598, ZNF609, ZNF616, ZNF623, ZNF626, ZNF627, ZNF646, ZNF652, ZNF660, ZNF668, ZNF675, ZNF689, ZNF7, ZNF71, ZNF737, ZNF74, ZNF771, ZNF772, ZNF784, ZNF791, ZNF793, ZNF8, ZNF81, ZNF821, ZNF827, ZPR1, ZSCAN29, ZSWIM4, ZWILCH

Column: ppat.1006668.s013.xlsx-Shared_Targets_shEP400-1_BETA-AADAT
Genes (1810): AARS1, ABCA2, ABCD4, ABCE1, ABHD18, ABL2, ABRAXAS1, ACACA, ACAD9, ACADM, ACADVL, ACAT2, ACBD5, ACIN1, ACLY, ACSF2, ACSL1, ACTB, ACTL6A, ACTL6B, ACTR1A, ACTR2, ACTR3, ADAM11, ADAM15, ADAM17, ADAR, ADAT3, ADD2, ADGRA2, ADGRG5, ADH5, ADISSP, ADK, ADM2, ADNP, ADNP2, ADRA2B, ADRA2C, ADSL, AFF4, AFMID, AGFG2, AGPAT1, AHSA1, AJUBA, AK2, AK4, AKAIN1, AKAP5, AKIP1, AKIRIN1, AKR1A1, ALDH1B1, ALDH2, ALDH3A2, ALG3, ALG8, ALG9, ALKBH2, ALYREF, AMMECR1L, ANKLE2, ANKRD17, ANKRD39, ANKS6, ANO8, ANO9, ANP32A, ANP32B, ANP32E, ANXA7, AP1M2, AP1S1, AP1S3, AP3B1, AP3M1, APEH, APEX1, APOL2, APP, ARCN1, AREL1, ARG2, ARHGAP19, ARHGAP33, ARHGAP4, ARHGAP9, ARHGDIA, ARHGEF19, ARHGEF25, ARID1A, ARID1B, ARK2C, ARL5B, ARNT, ARPC1A, ARPC4, ARRB2, ARV1, ASAP1, ASB1, ASNS, ASPM, ATAD2, ATAT1, ATF5, ATF6B, ATF7, ATL3, ATOH1, ATP11A, ATP1A3, ATP23, ATP2A2, ATP2C1, ATP5F1B, ATP5IF1, ATP5MC1, ATP5MC2, ATP5ME, ATP5MF, ATP5MK, ATP5PF, ATP6AP1, ATP6V0A2, ATP7A, ATP8B2, ATPAF2, ATXN2L, ATXN7L3, ATXN7L3B, AUP1, AURKA, AURKB, B3GALT5, B3GNT4, B4GALNT1, B4GALNT3, B4GALNT4, B4GALT2, B4GALT5, BACH1, BAG1, BAG2, BAZ1A, BAZ1B, BCAP31, BCKDHA, BCL11A, BCL2, BCL2L2, BCL7C, BCS1L, BDH1, BEX2, BEX3, BKGD, BLTP2, BMP7, BMPR2, BOD1, BPNT1, BRD8, BRF2, BRIX1, BRSK1, BSPRY, BTBD7, BTD, BTG2, BUB1B, BZW1, C12orf56, C12orf57, C17orf58, C19orf12, C1QBP, C3orf18, C4orf46, C5orf24, C6orf120, C6orf62, C8orf82, CA9, CACNA2D1, CACYBP, CAD, CADM2, CADM4, CALM1, CALM3, CALR, CALU, CAMK2N2, CANX, CAPN1, CAPN15, CAPRIN1, CAPZA1, CARD10, CARD8, CARM1, CARMIL2, CARS2, CASP2, CBFA2T2, CBFA2T3, CBS, CBX5, CBX6, CC2D1A, CCDC112, CCDC28B, CCDC47, CCDC85B, CCDC88C, CCL19, CCNA2, CCNB1, CCNE1, CCNF, CCNJ, CCNL2, CCNT1, CCT2, CCT3, CCT5, CCT6A, CD151, CD200, CD63, CDC123, CDC20, CDC25C, CDC42BPG, CDC42SE1, CDC50A, CDC6, CDCA3, CDCA4, CDCA7, CDCA8, CDH24, CDK12, CDK16, CDK2, CDK2AP1, CDK4, CDK5RAP2, CDK5RAP3, CDK8, CELF4, CENPB, CENPF, CENPK, CENPO, CENPV, CEP104, CEP170, CEP57, CEP78, CEP95, CERS6, CFAP298, CHAC2, CHAF1B, CHCHD2, CHD7, CHD9, CHEK1, CHLSN, CHMP1B, CHMP5, CHRNA3, CHRNA5, CHRNB4, CHTF18, CHTOP, CIMIP2C, CIP2A, CKAP5, CKB, CKMT1A, CKS1B, CLASRP, CLDN5, CLDN7, CLEC18C, CLIC1, CLNS1A, CNBP, CNNM1, CNOT9, CNPPD1, CNPY1, CNPY2, CNPY3, CNTRL, CNTROB, COCH, COL9A2, COLGALT1, COMMD9, COMT, COQ9, CORO1C, CORO7, COX10, COX15, COX5A, COX5B, COX6A1, COX7A2, COX7B, COX8A, COXFA4, CPAP, CPD, CPLX1, CPNE1, CPSF1, CPSF3, CRAMP1, CRCP, CRELD2, CRHR1, CRYZ, CSDE1, CSNK1G2, CSNK2B, CSRP1, CSTF1, CSTF3, CTC1, CTDP1, CTDSP1, CTNNA1, CTPS2, CTR9, CTSH, CTXN1, CUEDC2, CUTA, CWF19L1, CYB5D1, CYBA, CYBC1, CYC1, CYP51A1, CYTH1, DAGLB, DAND5, DAXX, DAZAP1, DBF4B, DBN1, DBNDD1, DCAF11, DCAF13, DCAF16, DCAF5, DCAF7, DCHS1, DCLRE1C, DCPH1, DCTN2, DCTPP1, DCXR, DDA1, DDHD1, DDI2, DDR1, DDX19A, DDX39A, DDX3X, DDX5, DDX51, DDX55, DDX6, DEDD, DENND1B, DENND4B, DENND5A, DENR, DERA, DERL2, DESI1, DFFA, DGKE, DHPS, DHRS13, DHRS7, DHTKD1, DHX15, DHX33, DHX9, DICER1, DIP2A, DIPK1B, DKC1, DLAT, DLG5, DLL4, DNA2, DNAAF5, DNAJB6, DNAJB9, DNAJC9, DNM1, DNMT3A, DOCK7, DONSON, DPF2, DPM3, DPP3, DPP7, DPP9, DPY19L2, DPY19L3, DRC3, DSCAM, DSTN, DTD1, DTYMK, DUSP2, DUSP7, DUT, DVL2, DVL3, DYNC1H1, E2F2, E2F3, E2F4, EBP, ECD, ECE2, ECI1, EDRF1, EFNA2, EFS, EHMT1, EHMT2, EI24, EID2, EIF1AD, EIF2B3, EIF2B4, EIF2S3, EIF4E, EIF4EBP1, EIF5, EIF5A, ELAC2, ELAPOR2, ELAVL3, ELK1, ELK4, ELOVL1, EMC10, EMC2, EMD, EML3, EMSY, ENDOG, ENO1, ENO2, ENO3, ENOPH1, ENOSF1, ENTR1, ENTREP3, EP400, EPCAM, EPS8L1, ERCC6L, ERGIC2, ERH, ERLIN1, ERO1A, ESD, ESPL1, ESRP1, ESRP2, ESYT1, ETF1, ETS2, ETV6, EXOC3L1, EXOC7, EXOSC2, EXOSC8, EXTL2, EYS, EZH1, EZH2, F12, FABP5, FADS1, FADS2, FAF2, FAM162A, FAM219B, FAM220A, FAM221A, FAM222B, FAM32A, FAM3A, FAM89B, FANCA, FANCD2, FANCE, FANCG, FAR1, FASN, FBL, FBLN7, FBN3, FBXL19, FBXL20, FBXO30, FBXO46, FCGRT, FDPS, FGGY, FHDC1, FHIP1A, FHL2, FHOD1, FITM1, FKBP1A, FKBP4, FKBP7, FLAD1, FLNA, FLOT1, FLOT2, FLRT1, FN3K, FNBP4, FNDC10, FNIP2, FOXE1, FOXM1, FOXN2, FOXRED2, FRAT2, FSCN1, FUBP1, FUCA2, FUS, FUT4, FUT9, FXN, FYTTD1, FZD9, G2E3, GABARAP, GABRB3, GADD45G, GAL3ST1, GALK2, GALNT13, GALNT7, GANAB, GAPDH, GART, GAS2L1, GATD3, GCAT, GDI1, GDI2, GEMIN8, GET3, GID4, GIGYF1, GINS1, GINS2, GJC1, GLA, GLCE, GLOD4, GMEB1, GMPR2, GMPS, GNB1L, GNG4, GNG8, GNL3, GNL3L, GNPDA1, GNPNAT1, GOSR1, GOT2, GPANK1, GPBP1L1, GPCPD1, GPHN, GPI, GPM6B, GPR137, GPR3, GPT2, GPX1, GRIN2D, GRK2, GRK5, GRK6, GRM2, GRPEL2, GSK3A, GSPT1, GSR, GSTO1, GSTP1, GTF2A1, GTF2H3, GTF2I, GTF3C2, GTF3C6, GTPBP2, H1-10, H2AX, H2AZ2, HARS1, HARS2, HAS3, HASPIN, HAUS6, HAX1, HCFC1, HCN3, HDAC1, HDAC2, HDAC4, HDAC9, HDGF, HDHD5, HEBP2, HERPUD2, HIGD1A, HIGD2A, HINT1, HMGA1, HMGN1, HMGXB4, HMOX2, HNRNPA0, HNRNPA1, HNRNPC, HNRNPDL, HNRNPH1, HNRNPK, HNRNPL, HNRNPR, HNRNPU, HNRNPUL1, HNRNPUL2, HOOK1, HOOK2, HOXA4, HOXD3, HOXD4, HOXD8, HPDL, HRAS, HSBP1, HSD11B2, HSD17B1, HSD17B10, HSD3B7, HSF4, HSP90B1, HSPA5, HSPA8, HSPA9, HSPB1, HSPD1, HSPE1, HYAL2, HYOU1, IAH1, IARS1, ICMT, IDH1, IDH3G, IFIT5, IFRD2, IFT80, IGF1R, IGF2BP3, IGSF9B, IKZF4, ILF2, ILF3, IMPDH1, INCENP, ING4, INHBE, INO80E, INPP5K, INPPL1, INSM1, INTS10, INTS3, INTS4, IP6K2, IPO9, IPPK, IQCB1, IQGAP3, IREB2, IRF2BP1, IRGQ, IRS1, ISLR2, ISOC2, ISY1, ITGB1, ITGB3BP, ITPRIPL1, IVNS1ABP, JAM3, JMJD6, JPT1, JUN, JUND, KALRN, KANSL1L, KARS1, KCMF1, KCNA3, KCNG2, KCNH8, KCNQ1, KCTD20, KCTD3, KDELR1, KDELR2, KDM1A, KDM2B, KIAA0232, KIAA0586, KIAA1191, KIF15, KIF18B, KIF1C, KIF20A, KIF22, KIF26A, KIF2A, KIF2C, KIF5C, KIFC1, KISS1R, KLC1, KLC2, KLHDC3, KLHL15, KLHL24, KMT2E, KNTC1, KPNA1, KPNA3, KPNA5, KPNA6, KPNB1, KRABD2, KRI1, KRIT1, KRTCAP2, L2HGDH, L3MBTL4, LAMTOR3, LAPTM4A, LAPTM4B, LARGE2, LARP1, LARP1B, LARS1, LBR, LDB1, LDHA, LDHB, LDLR, LENG8, LEPROT, LGALS3BP, LHX2, LIG3, LIMD2, LIMK1, LIMS1, LIN28B, LINGO3, LIX1L, LLGL2, LMBR1L, LMNB1, LMNB2, LONP1, LOXL1, LOXL3, LRP10, LRP5, LRP6, LRRC3, LRRC40, LRRC41, LRRC45, LRRC47, LRRC59, LRRC8B, LRRC8D, LRRCC1, LSM2, LSM7, LSS, LTAP1, LTN1, LY6G5B, LYPD6, LYPLA2, LYRM7, LYSMD1, LZTR1, LZTS1, LZTS2, LZTS3, MACO1, MACROH2A1, MACROH2A2, MAGOHB, MAGT1, MAML1, MAML3, MAN2A2, MANEAL, MANF, MANSC1, MAP1LC3A, MAP3K11, MAP3K5, MAP4K2, MAP4K4, MAP7D1, MAP7D2, MAPK13, MAPK3, MAPK6, MAPKAPK5, MAPT, MARCHF1, MARCHF3, MARCKSL1, MARVELD2, MARVELD3, MAST1, MAT2A, MATR3, MAVS, MAZ, MB21D2, MBD6, MBLAC2, MBNL1, MBTD1, MCM2, MCM4, MCM7, MCMBP, MCRIP2, MDC1, MDM2, MED16, MED21, MED22, MED24, MEF2D, MELTF, MEMO1, MEN1, MEST, METAP2, METTL16, METTL26, METTL3, METTL4, METTL5, MEX3A, MEX3B, MEX3C, MEX3D, MFNG, MFSD2A, MGAT1, MGAT4B, MGST3, MIB1, MICAL1, MICAL3, MIEF1, MIGA1, MIMS1, MINDY1, MIS18A, MIS18BP1, MLF2, MLLT10, MLLT11, MLST8, MOB3A, MOGS, MORF4L2, MOV10, MPV17, MPZL1, MRE11, MRI1, MRPL11, MRPL12, MRPL17, MRPL19, MRPL20, MRPL3, MRPL30, MRPL34, MRPL35, MRPL37, MRPL42, MRPL47, MRPL51, MRPS16, MRPS33, MRPS34, MSH6, MSL2, MT1F, MT1X, MT2A, MTA1, MTA2, MTCH1, MTCH2, MTCL2, MTCL3, MTERF4, MTHFD1, MTMR4, MTNAP1, MTPAP, MTREX, MTRF1L, MVK, MXD1, MXD3, MXRA8, MYCL, MYD88, MYL12A, MYL6, MYL6B, MYO15A, MYO19, MZT2B, NAA25, NAA38, NAA40, NAA60, NABP2, NACC1, NADK2, NAE1, NAIF1, NAPA, NARF, NAT10, NAT9, NAV1, NBEAL2, NBPF1, NCAPD2, NCAPD3, NCAPG, NCAPG2, NCAPH, NCBP1, NCS1, NDC1, NDC80, NDFIP2, NDRG3, NDUFA2, NDUFA6, NDUFAB1, NDUFAF6, NDUFAF8, NDUFB10, NDUFB8, NDUFS1, NDUFS2, NDUFS5, NDUFV2, NECTIN1, NEK4, NEMP1, NET1, NEURL1, NFASC, NFIA, NFIB, NFIC, NHP2, NIBAN2, NINL, NIPSNAP1, NIPSNAP2, NIT2, NKAPD1, NLGN2, NLN, NME1, NME2, NME3, NME4, NMNAT2, NMRAL1, NNT, NOL4L, NOLC1, NONO, NOTUM, NPAT, NPEPPS, NR2F6, NR4A1, NRBP2, NREP, NRM, NRP1, NSD2, NSUN4, NSUN5, NT5C, NTAN1, NTRK1, NUDT3, NUDT5, NUF2, NUMA1, NUP205, NUP88, NUS1, OCIAD2, ODC1, OGFOD1, OGT, ORC1, ORC2, ORC6, OS9, OSBP2, OSBPL9, OSGEP, OTUB1, OTULINL, OXCT1, OXCT2, OXSR1, P3H4, P4HB, PA2G4, PACSIN2, PAFAH1B2, PAFAH1B3, PAICS, PAQR4, PAQR8, PARM1, PARP4, PATJ, PATZ1, PAX5, PBX2, PC, PCBD2, PCBP1, PCDHGC3, PCLAF, PCNP, PCNX4, PCSK1, PCSK6, PCSK7, PCYT2, PDAP1, PDCD11, PDIA3, PDIA4, PDIA5, PDK1, PDXDC1, PEG3, PET100, PEX5L, PFAS, PFKP, PFN1, PGAM1, PGAM5, PGAP6, PGD, PGM1, PGP, PGPEP1, PHACTR4, PHB2, PHC2, PHETA2, PHF10, PHF12, PHF19, PHF20, PHF23, PHF6, PHGDH, PHLDB1, PHLPP2, PIAS3, PIGB, PIGM, PIGW, PIK3C2A, PILRB, PIMREG, PISD, PITPNA, PITPNM2, PKN1, PLAUR, PLCB3, PLD2, PLEKHA3, PLEKHA7, PLEKHG2, PLEKHG4B, PLEKHO1, PLIN2, PLK1, PLK4, PLP2, PLS1, PLXNB1, PMAIP1, PMF1, PNPT1, PODXL2, POFUT4, POGLUT1, POLA2, POLD3, POLE, POLE2, POLH, POLR2D, POLR2E, POM121, POP1, POU3F2, POU4F1, POU4F3, PPA1, PPARD, PPAT, PPFIA3, PPHLN1, PPIA, PPIB, PPIL1, PPM1B, PPM1L, PPP1R14B, PPP2R5D, PPP2R5E, PPP3R1, PPP6R1, PPRC1, PRC1, PRCC, PRDM13, PRDX1, PRDX2, PRDX4, PRDX5, PRICKLE3, PRKAG2, PRKAR2A, PRKCSH, PRKD3, PRMT1, PRMT2, PRMT3, PRP4K, PRPF19, PRPF4, PRPSAP1, PRR11, PRR12, PRR14, PRR15L, PRRC2A, PRSS8, PSAT1, PSMA1, PSMA3, PSMA4, PSMA5, PSMA6, PSMA7, PSMB2, PSMB3, PSMB6, PSMC3, PSMD11, PSMD2, PSMD5, PSME1, PSME2, PSME3, PSRC1, PTBP1, PTCD3, PTGES2, PTPN9, PTPRF, PTPRS, PUS3, PVR, PWWP2A, PXMP4, PYCR1, QSOX1, QSOX2, R3HDM1, R3HDM4, RAB13, RAB1B, RAB25, RAB34, RAB39A, RAB3D, RAB3IP, RAB5A, RAB5B, RAB6A, RAB8A, RAB9A, RAC3, RACGAP1, RAD18, RAD51D, RAD54L, RAN, RASA1, RASD2, RAVER1, RBBP4, RBBP5, RBBP9, RBFA, RBL1, RBM10, RBM12, RBM14, RBM15B, RBM3, RBM39, RBM4, RBM6, RBMS2, RBMX, RBX1, RCC1, RCC2, RCOR2, RDH11, RDH13, REC8, RECQL4, REPIN1, RFC1, RFC2, RFX5, RGS3, RHBDD1, RHBDD3, RHOA, RHOT2, RIMOC1, RIMS2, RIOX1, RNASEH1, RNASEH2A, RNF130, RNF145, RNF146, RNF20, RNF34, RNF44, RO60, RP2, RPF2, RPL22L1, RPP25, RPRD1A, RPS6KA4, RPS6KB2, RREB1, RRM1, RRM2, RRN3, RRP36, RSAD1, RTL8A, RTL8B, RUSC1, RUSC2, S1PR2, SACK1D, SAE1, SALL2, SAMD1, SAMD10, SANBR, SAPCD2, SARNP, SAXO5, SBK1, SCAI, SCAMP5, SCD, SCG3, SCNN1A, SCP2, SCPEP1, SCRIB, SDC1, SDF2L1, SEC23IP, SEC24A, SEC24C, SEC31A, SEC61A1, SEC63, SECTM1, SEH1L, SELENOF, SELENOM, SEMA4C, SEMA6D, SENP7, SEPHS2, SEPSECS, SEPTIN11, SEPTIN3, SERF2, SERINC2, SET, SETD1A, SETD6, SF1, SF3A3, SF3B1, SF3B4, SFPQ, SFXN2, SFXN4, SH2D2A, SHD, SHPK, SIAH2, SIGIRR, SIGMAR1, SIK2, SINHCAF, SIX5, SKA3, SKP2, SLC16A7, SLC18B1, SLC25A11, SLC25A19, SLC25A36, SLC25A40, SLC26A6, SLC27A4, SLC2A1, SLC2A4RG, SLC35A4, SLC35B1, SLC35H1, SLC36A4, SLC37A4, SLC38A5, SLC39A1, SLC39A10, SLC39A6, SLC43A2, SLC43A3, SLC46A3, SLC49A4, SLC4A2, SLC4A7, SLC5A6, SLC68A1, SLC6A6, SLC75A1, SLC7A6, SLC8A2, SLC9B2, SLCO4A1, SLIRP, SMAD5, SMARCA4, SMARCAD1, SMARCC1, SMARCC2, SMARCD1, SMARCE1, SMPD2, SMPDL3B, SMTN, SNAP23, SNN, SNRNP200, SNRNP40, SNRPA, SNRPA1, SNRPB, SNRPD1, SNRPD2, SNRPD3, SNRPF, SNRPG, SNTB2, SNW1, SNX1, SNX10, SNX22, SOX4, SP4, SPAG5, SPC24, SPCS1, SPHK1, SPINT1, SPOPL, SPPL2B, SPPL3, SPRYD4, SRC, SRCAP, SREBF1, SREBF2, SREK1IP1, SRF, SRPRA, SRRT, SRSF1, SRSF10, SRSF2, SRSF3, SRSF4, SRSF7, SRSF8, SSBP1, SSR2, SSR4, SSRP1, SSU72, ST3GAL1, ST6GALNAC4, ST8SIA3, STARD4, STEAP3, STIP1, STMN2, STT3A, STT3B, STX10, STX2, STXBP3, STXBP4, STYXL1, SULT1A1, SUMF2, SUMO2, SUMO3, SUN2, SUOX, SUSD1, SUV39H2, SYAP1, SYCP2L, SYDE2, SYNCRIP, SYNGR1, SYP, SYPL1, SYT7, TAF5, TAGLN2, TAOK2, TAPBP, TARBP1, TARDBP, TBC1D1, TBC1D16, TBC1D22A, TBC1D24, TBC1D25, TBC1D30, TBC1D9B, TBCC, TBCK, TCEANC2, TCERG1, TCF3, TCF4, TCIRG1, TCOF1, TCP1, TDRKH, TELO2, TET1, TEX261, TFAP4, TFDP2, TFE3, TFRC, THAP12, THAP7, THBS3, THOC5, THYN1, TIA1, TIGD3, TIGD5, TIMCC, TIMM50, TIMM8B, TIPRL, TK1, TLCD1, TLCD3B, TM7SF3, TMED2, TMED8, TMEM120B, TMEM123, TMEM138, TMEM145, TMEM178B, TMEM205, TMEM216, TMEM219, TMEM237, TMEM238, TMEM267, TMEM62, TMEM63C, TMEM94, TMEM97, TMOD2, TMPO, TMSB10, TMUB1, TNFAIP1, TNFAIP2, TNPO3, TNRC6B, TNS3, TOM1L1, TOMM20, TOMM40, TOP6BL, TOPBP1, TOR1A, TOR4A, TP53, TP53INP1, TP53RK, TPI1, TPM3, TPM4, TPMT, TPP2, TPR, TPX2, TRA2A, TRA2B, TRABD, TRAF2, TRAF4, TRAF7, TRIM13, TRIM25, TRIM27, TRIM33, TRIM59, TRIM65, TRIM8, TRIP13, TRIQK, TRIT1, TRMT11, TROAP, TSPAN12, TSR3, TTC13, TTC19, TTC39C, TTC5, TTLL7, TTYH3, TUBA1A, TUBA1B, TUBA1C, TUBB, TUBB3, TUBB4B, TUBE1, TUBGCP3, TUBGCP4, TULP3, TXLNA, TXNDC16, TXNL4A, TYRO3, TYSND1, U2AF2, UBA1, UBA6, UBAP2L, UBE2C, UBE2D4, UBE2G2, UBE2I, UBE2M, UBE2Q2, UBE2S, UBE2T, UBE4A, UBFD1, UBL4A, UBP1, UBTF, UCK2, UCKL1, UCP2, UFC1, UFD1, UFSP2, UGDH, UGGT1, UHRF1, ULK1, ULK3, UNC119B, UNC13B, UNC79, UQCC6, UQCRH, UQCRQ, USP3, USP4, USP45, UTP14A, UTP18, VASP, VAT1, VEGFB, VGF, VIPAS39, VKORC1, VPS13A, VPS26B, VPS35, VPS45, VPS51, VPS52, VPS53, VPS72, VSTM2B, VWA1, WASF2, WDFY1, WDFY2, WDHD1, WDR12, WDR33, WDR6, WDR75, WDR76, WDR82, WDTC1, WEE1, WIZ, WSB1, WSB2, WTAP, XBP1, XPO1, XPO5, XPO6, XPOT, XRCC3, XRCC5, XRCC6, XYLB, XYLT2, YIPF3, YWHAQ, YWHAZ, ZBED3, ZBED4, ZBTB1, ZBTB12, ZBTB22, ZBTB45, ZBTB46, ZBTB7A, ZBTB7B, ZBTB8B, ZBTB9, ZC3H12C, ZDHHC18, ZDHHC9, ZFAND4, ZFP14, ZFP62, ZFP91, ZFTA, ZGRF1, ZMYM3, ZMYM4, ZMYND8, ZNF106, ZNF114, ZNF121, ZNF142, ZNF146, ZNF154, ZNF165, ZNF197, ZNF207, ZNF215, ZNF250, ZNF253, ZNF254, ZNF260, ZNF3, ZNF300, ZNF318, ZNF320, ZNF326, ZNF35, ZNF362, ZNF394, ZNF398, ZNF43, ZNF444, ZNF469, ZNF473, ZNF511, ZNF512, ZNF512B, ZNF532, ZNF544, ZNF548, ZNF551, ZNF561, ZNF562, ZNF579, ZNF587, ZNF589, ZNF598, ZNF616, ZNF623, ZNF627, ZNF646, ZNF652, ZNF660, ZNF668, ZNF689, ZNF7, ZNF71, ZNF74, ZNF771, ZNF772, ZNF784, ZNF791, ZNF793, ZNF8, ZNF81, ZNF821, ZPR1, ZSCAN29, ZSWIM4, ZWILCH
